Gene lists read by software from the paper's tables and supplementary files (Rummagene). Names were converted to human gene symbols, whatever the organism studied; row order is not kept.

Genes (2014): FREM2, CRB3, SLBP, TJP3, YBX3, DLK2, CSRNP3, TSEN15, CACNA1E, SPRY4, SYN3, MEST, EXOSC9, NUP43, NAT9, MCTS1, EBPL, WDR5, RPL39L, CXXC1, THSD4, UNC5B, DYNLL1, USP33, CLP1, NDUFS4, TMEM256, RASSF7, MRPL15, LIMD2, NUCLEOLIN, PRELID1, ASS1, TMEM185A, CEP112, SPSB3, CREB3, RBM38, FAM91A1, WRAP53, DDX5, ZNF397, NUBP2, FREM1, TCF7L2, UBE2N, RABIF, SGTA, STEAP3, IRGQ, PKP3, PEF1, KLF7, SLC12A3, NEDD9, CD59, CNN2, LAMTOR3, FAM3A, TRIP13, F2RL1, TSPYL1, PRTG, LRRC40, DOCK9, CRELD2, FSTL3, HENMT1, ITGAV, NXPH2, ANKRD12, DAB2, QPRT, KCNH1, RNF220, RNF25, ARSL, AKAP7, GPRC5A, DENND4C, LRATD2, ADAMTS9, ST3GAL1, CDH3, SYNE2, SPRED1, TMEM69, RIC8A, CCT2, CCS, PSENEN, DECR2, MRTO4, HDHD3, RASA3, BET1L, SLC25A4, BCKDHB, S1PR1, HIP1R, MRPL11, TNFRSF10D, RPL23A, SKP2, SLC36A4, NDUFB3, PSME3, EPHA2, ZBTB11, NAA11, TMPO, EOGT, PLXDC2, TOMM40, HOXA13, LRRC32, DISP1, TAOK2, PKD2, IDS, MAOA, ABCF2, BAMBI, GSTO1, UTRN, SLC2A3, ROBO1, TXNL4A, SULF2, TSPAN14, CTHRC1, RFX1, PITX1, MTFP1, HSPB8, NOL6, RAP2B, ARMCX2, HPDL, OCLN, WNT11, ABTB2, THEM4, HUS1, G6PC3, ZNF830, PAPSS1, SLC38A7, JAGN1, EGFLAM, POP5, HECTD3, TSPAN12, RPL21, QTRT1, BLZF1, SIPA1L2, DRG1, AKIRIN1, MCM10, METTL13, SNRPE, URB1, SEC62, TMEM161A, SMIM12, ZNF689, AFAP1, LRRC47, UTP14A, ELOF1, CENPV, EHD3, NDEL1, TNNT1, TGFBR3, FAU, PHLDA1, BANF1, TEAD4, ZNF608, CST3, ANKLE1, RPL13, BLTP3A, SLC19A1, KCTD8, POLR2H, COL5A2, MFGE8, CCZ1, COASY, FYN, NHP2, SLC25A38, LRRC8A, PDPN, RNF180, NID1, ANG, ARHGEF10, DIS3, ANTXR2, EIF2B1, TGIF2, METTL22, ATXN1, RIPK4, PDCD5, TDRP, GPN2, GLDC, SIPA1, GOSR1, KLHL13, PAGR1, COL11A1, MRPS21, PCBP4, ATOX1, BLVRA, SLIT3, BMP4, ROMO1, PGM2, SANBR, RARG, CPZ, RNF145, STOM, IFI27L2, RNH1, EPCAM, ERCC3, RGS13, UCHL1, RNF181, MED31, LRRC14, PLCXD2, BMPER, ZFP82, SLC51A, ATP6V1A, ACKR2, OLR1, SLC7A2, DLL1, SNRPB, GPRC5B, ITSN1, NSMCE4A, NEO1, BCAP31, EIF5A, EIF6, TNFAIP2, TCIRG1, YPEL3, PIN1, SYT1, DDX47, MAD2L2, ADRA1B, DLL3, KRTCAP2, SYMPK, RGS6, RBX1, SHANK2, LIN37, SPNS2, EIF1, UBA52, CERCAM, GYG2, MAP3K3, DHCR24, GALNT6, HGF, COL4A1, ZFP64, RPL32, UHRF1, ALAD, VGLL4, SPP1, CNTLN, PLXNB2, CLDN23, DYRK2, ZNF816, PTPN13, DNMT3L, DHDH, AK4, TEX30, GMPR2, PLGRKT, ZNF121, PTDSS1, CDV3, DLX3, SNRPD2, PLEKHF2, AUH, SERPING1, RFK, ZHX3, P2RY6, UPP1, RSF1, GREB1L, PALB2, ADCY8, COL27A1, MZT2B, MRPS28, CHRAC1, RPS11, SHMT1, LAMA2, HMGN3, FANCA, PHKA1, CREB3L2, TTC38, ADK, BDH2, LRWD1, TMEM109, ZNF496, PARD3, ASAP2, EPB41L2, NDUFB9, DPPA3, HPGD, HMGA2, TOMM34, RGS10, UTP18, NIPA2, HS6ST3, ATRNL1, GALNT1, RHOBTB2, PDK1, FGF12, TPST2, RPL26, TMEM92, TLE5, NGRN, GCC1, DPP9, RPL30, CMBL, LRP11, CTSC, CBL, S1PR2, RBM14, ZNF445, COLGALT1, RND3, TSR1, TFCP2L1, PGAM5, LITAF, RNPS1, NEFH, GNAI1, SNX7, DUSP3, ADAMTS18, SNRNP25, SHROOM2, HAVCR1, RP2, FABP5, UBAP2L, TMEM141, TMEM62, RNASEH2A, RHOT2, PTPN11, SLC35B1, RPLP1, TRIML1, MXI1, BNC2, KARS1, BOP1, PLK2, CADPS2, TMEM98, TRIM14, GCLC, RPS27, ZNF480, LETM1, INA, IKBIP, SLIRP, IGDCC3, TK1, GFPT2, FKBP2, SETD3, ZNHIT1, DPYSL3, PRKCH, FKBP11, RSPO2, TJP2, GFM1, PGM2L1, SLC2A13, NOP16, ST3GAL5, HUNK, RABAC1, MIER3, ZBTB20, ATAD3B, RAPGEF5, E4F1, CHORDC1, RRP8, AIF1L, DPH2, SACK1G, CKS2, LSS, SERP1, CAPG, PXDN, KHDC3L, CRMP1, TPST1, CHST14, AURKAIP1, SDHAF2, SLC25A6, DDAH2, POLR2I, SBDS, PHF8, TCF25, LDLR, TRPV3, CAPRIN2, TMEM184B, TMEM205, TMEM97, NOL9, SREK1IP1, STS, ATAD3A, IBTK, CLDN7, PLEKHO1, CCDC125, SLC24A3, TIMELESS, SSR2, SLC7A3, SAMD12, TNIP2, B4GALT2, TTYH3, GMPR, FOXK2, CREB5, VPS4B, SPC24, IGSF8, FNDC3B, TNC, DIP2C, EPB41L5, SLC19A2, CECR2, MYO1D, ATP6V1C2, UBASH3B, GPS1, PEPD, HSPG2, ACOX1, RASSF3, PSME2, MYBBP1A, ADAMTS1, FAM110A, SNRPG, NNMT, AGPAT2, GNB4, IFT27, WDR83OS, LYPD6, RRP1, BCAS3, ACOT9, GABARAP, ETS2, CSTF2, DPH7, RBM34, CNPY2, GGH, ZMPSTE24, TFAP2B, CCDC167, PSMG3, NT5DC2, RPUSD1, TUBB4A, LAPTM4B, GTSF1, RAB1A, RPL26L1, PIGW, TROAP, CACNA1D, PSMC3IP, PUF60, PPP1R14A, ASB6, GNMT, MARCKS, TMEM192, PMEL, ENTPD3, POLR2J, TMEM38B, PDGFC, EXOSC2, VAMP5, LTBP1, ARHGAP31, PTOV1, ADAM19, SLC66A1, CCDC117, PKMYT1, MTFMT, RPS6KB2, SLC6A19, ZNF395, TNFAIP3, HSBP1L1, PLCB1, AIG1, KIAA0825, TGFBR1, ZNF141, MACROD2, ZFPM2, PODXL, MDK, OLFML1, RARB, HOXB5, GBA2, ABHD14A, ECI1, DNA2, PPARG, UBLCP1, TOR3A, COL1A1, PPP3CA, RPL36A, CTSB, ESYT2, MRPL44, SYVN1, SALL4, COL19A1, FOXP1, RPP21, PPRC1, NALF1, SUMO2, GABRP, JUN, TXNRD1, TUFM, MYL6B, RPS21, SLC25A26, ARL2BP, GABRG3, HYPK, KCNN4, RAB7A, LIPG, EIF2AK1, RAB17, CDK5RAP1, ARHGEF3, NUAK1, RAB35, MYL6, RPA1, PTRH2, F3, ADAMTS6, FGFR4, VIM, A4GALT, TTLL12, HADHB, CNEP1R1, MVK, APRT, MAK16, UBE2C, ZNF521, GOLGA3, ASAH1, COL6A2, SNRPD1, TET2, LRRN4, ZRANB3, TIMM10, RNF5, RBMS2, ERP27, ANTXR1, CUEDC2, SGSM1, RCBTB1, CRISPLD1, PFDN5, DDX28, DNMT3B, PCNA, NLRP2, XXYLT1, ZNFX1, ITM2C, OPHN1, MUL1, SATB1, AQP3, RPL3, C1GALT1C1, TRIB2, PRPS2, ATP6V1F, SNX2, SUPV3L1, NRIP1, IAH1, DFFA, ZNF600, GNAI2, DIABLO, ELAC2, APOA1, PARD6B, SH3PXD2A, GREB1, RBPMS, XPOT, KCNT2, TOB1, CHMP1A, LIFR, PCDH10, MYADM, GINS3, DYNLT2B, RPS29, NGDN, TOMM7, CCNA2, NDUFA13, RPL27, ROR1, APBA2, SEC61G, NDRG3, HIPK2, CCNB1IP1, LRRC58, NPM1, TGFBI, PALM2AKAP2, CSNK2B, TACSTD2, EZR, CEP78, MAD2L1, PLEKHA8, SPNS3, RPS28, S100P, PHLDA2, RRP12, ZNRD2, SCG5, U2AF1, TRIM6, CRACD, PPM1G, CHMP4A, GNAS, NXT1, HSPH1, GPX1, CD55, THAP11, FLRT2, BAG1, GRHL3, CCDC88C, EMC6, PPARA, GGACT, GATA3, DMKN, LIG3, CNTN4, MTHFD2, SOX11, GNL2, NCAPG2, CARHSP1, TNFRSF1A, SON, VTCN1, ZNF791, COL2A1, CDH11, MSN, VOPP1, RPP25, GRWD1, DCLRE1B, EFNB2, CDIP1, CSRP2, FLNC, LNPEP, CDC42SE2, COXFA4, CKAP4, PAK4, AGPAT4, IL13RA1, RPL37A, SLC35A3, SYPL1, NCLN, PPP1R3B, SYTL5, RPS26, SLC39A1, EPAS1, ESCO2, ZDHHC8, TMEM160, NOL7, COL1A2, SULF1, NDUFA1, CDH2, NDUFV3, CMTM7, SMO, COL4A2, KIAA1217, MDM4, LAMA5, ID1, EPN2, COL6A1, MRPS24, LSM7, BMP1, CNTN1, EPC1, IRAK1, EFEMP2, CNKSR2, EYA3, PPP1R35, CCT3, AP1S2, IRF2BP2, SPAG4, ELK3, CLIC1, CCNDBP1, PFKFB4, GCNT1, NMT2, EMP3, MAST4, TMBIM4, SEC61B, TIPIN, RPL23, DGUOK, DDX49, IGF1R, PTGFRN, ANKRD27, HOXB9, AIP, TMEM126A, PARD3B, PRR9, SOCS6, CHTF8, EFNA1, LSM3, COTL1, ANKS1A, PSMD5, HERC2, ZNF280B, ABRACL, FAM9C, MRM1, TIMP3, PHB2, MYOF, MGST1, APLNR, PRKG1, ENC1, ARV1, FOLR1, MYCT1, COL5A1, RAB1B, HOXA10, ADD2, IMPDH1, ETS1, PREB, DCTN5, PPP6R1, CEBPG, KATNAL1, CKLF, MLLT3, TCTN3, KLHDC8B, SDK1, TIMM22, TTL, SUN3, SP6, CAP2, NDUFB8, ENOX1, FKBP9, HARS1, STC1, PDGFRA, PER2, BCKDK, METAP1, PRPS1, FAHD2A, ASB14, KYNU, CDC123, DEDD, KLRG2, GRPEL2, GEMIN4, OXR1, WSB2, GTF2H5, DESI1, NPNT, SH2D4A, PYGB, TRAF3, SLC2A8, TMED4, RRP9, PTPMT1, ERH, ARL15, PRCC, MICAL1, TMEM68, PDZRN3, TICRR, STARD3, TFEB, DYM, SRRT, GET4, VCL, EPHB2, WDR18, NDUFA12, PSMD8, HOXB6, SPINT2, KIAA1328, GORASP1, CTH, TBC1D20, UQCC5, SALL1, ACADSB, SAT2, PDCD6, DOHH, CTNNA1, GNL3, SPPL2A, SEC23B, CCT6A, STARD4, MLXIP, ZBTB24, DBI, TIMP1, ID3, CCDC85B, NME4, ADAM9, NELL2, SLC25A5, UACA, IKZF2, RHOU, ATPAF1, MFAP2, FOXRED2, ST3GAL4, RGS16, TMPRSS13, SRD5A1, UCK2, SLC22A17, IER3, DDT, SLC22A23, ROBO2, CPPED1, SLC39A8, UNC5C, AP2S1, SLC25A19, TIMM44, ALG5, TMED1, TRMT5, ANK3, EPHB6, TXLNA, PRADC1, SPAG16, ANAPC15, PHLDB2, CHST12, SPATS2L, RGS2, HSPE1, TSPAN4, NID2, FLNB, TFAP2A, TMEM200A, DPAGT1, COL3A1, AUTS2, SGTB, LPGAT1, NOP56, ITGAE, TRIM59, GPC3, CDK5RAP3, PDZD2, DAB1, ANKRD50, SURF2, RCE1, LAD1, TOMM5, RBFA, TSR3, SDC1, CIAO1, TNFSF4, NRP2, GDPD3, HAUS3, THOC7, ZNF253, POGLUT1, COL4A5, NAE1, UCHL3, NETO2, DOLPP1, DHX34, SH3BGRL3, FAM216A, TIMM50, USP11, ISL1, PLIN2, RGL3, TOP1MT, DUSP23, HAS2, CCND1, CDX1, SUPT4H1, ZCCHC24, PDXK, MAGI1, IPMK, MAGI3, DPF3, LRP2, GRINA, CDH1, GOLIM4, SH3BGRL, ARHGEF40, MARS2, CCDC28B, ANKRD6, GTF3C4, DSC2, GLI3, ZNF331, TMTC4, EMC8, FNIP2, SDHD, MLEC, PRODH, PON2, NGF, ZNF557, RPS12, TIMM13, DHX30, DNAJA3, TNFAIP8, RPS23, HEY1, SERPINH1, CCND2, SLC30A6, GRHL2, DYNLRB2, TTLL5, IFT46, SPTLC3, NNAT, RC3H2, SLC35B2, CNOT11, TRERF1, PCP4, BABAM1, MAP7, HMOX2, CAPN5, DKK1, BTF3L4, PCOLCE, DLK1, ARHGAP42, ABHD11, NQO1, CCDC137, CXCL12, TCF7L1, CTBP1, MAMDC4, EIF4G2, NOP10, ZNF593, OSBPL3, SERF1A, PSMG4, EPB41L4A, GFM2, NES, PLS1, E2F8, IFNGR2, SEMA4C, POGK, CDK1, KEAP1, DDX39A, DCLRE1C, HSPA8, ALDH1B1, DHX33, NUP98, TMED5, KLHL23, ESRP1, PTPRK, SLC39A14, ATP8B1, SH3PXD2B, FDPS, RUNX1, ENPEP, ERICH2, HNRNPH1, NDUFB1, FLT1, TUBB2A, PAK1IP1, AUNIP, TMEM54, PRCP, MTR, POLE2, EXPH5, NDUFB4, SCARB1, ADAMTS12, NSMF, FBLN2, FADS2, CGA, SEMA6A, SIVA1, SLC44A1, HSD17B4, OST4, AGTRAP, TSC22D3, PENK, TCF19, KIAA1671, PDLIM5, KIF2A, TCF7, LIMCH1, RRP36, NSUN2, XKR8, TMC6, HSDL2, WWC1, TMEM88, ITGA5, SLC29A2, NQO2, CREB3L1, SVIP, RGS4, PKDCC, NFIA, POLR1D, ARHGEF1, BNIP2, DHRS3, ITGA1, PLAT, NRP1, MMP11, CMC2, CORO1C, PSMB3, HLTF, RRS1, AKT3, MCAT, FERMT1, HAUS6, HPRT1, SMIM19, TMPRSS2, PTPRG, WNK3, STIP1, CCKBR, ATP13A3, FAM171A1, TP63, CCT5, COQ10B, XRCC2, ATP2C2, WDR74, SCD, CHMP7, COPRS, MIMS2, WHR1, DHRS7, ERI2, RNF126, ILF3, TM7SF3, RPL35, TFDP2, SNTB1, RPS15, SOX9, ZFP42, NPLOC4, CCL2, DNAJC9, THAP4, PCOLCE2, TRIML2, SRI, SIRAL2, TMTC2, SLC25A44, MRPL33, DENND4B, RGS19, UBXN8, PFN1, SPRY1, TOR1AIP2, MCOLN3, NDUFS5, TNRC6A, FHL2, RPA2, ZNF761, MPZL1, CDC42EP1, TPM2, NBEA, TAGLN2, PDE10A, ADM, TSTD1, FNDC3A, RPL29, PRKD1, MLLT1, ID2, TRPV2, KCTD7, PPP1R18, DAG1, FGFR1, CD53, FBXL7, CMTM3, PITX2, CDCA8, OSBPL2, EHD4, PDLIM7, TP53I11, GATA4, TRIAP1, MRPL40, TENM3, TAX1BP3, AMDHD2, DYNLT1, PIN4, ILF2, FRMD4B, AEN, SOAT1, HDHD2, BACE2, TSPAN2, ZIM2, TKT, RPL35A, HSPA2, EPB41L4B, P4HA2, WDR4, NLE1, PNPT1, RPL9, CDON, MRPL36, NTRK2, PDCL, PROSER1, ENY2, SOX15, MRPL51, ORC6, PPIB, ATP6V0A4, CDK7, LGALS1, ROR2, ENPP5, SLC23A2, WNT3, SLC44A2, RPL10, PPIH, CDC6, TSPO, THBS1, KDR, PRICKLE1, CTTNBP2, ZNF462, NICN1, TTC9C, SLC25A37, TMEM101, POR, ABCG2, CHAF1B, HSD3B1, TFPI, SAMHD1, ANXA2, UBE2J1, CD58, DECR1, COMMD6, PUSL1, WFDC2, REEP1, ATP11C, CLN8, KAZN, FAM13A, IFT25, TFAP2C, SLC35A4, LMNA, GNPDA1, NUDT1, PPIL2, PBLD, BOLA2B, IMP4, MLH1, EEF1G, TIMM8B, ARMC6, SDHC, POLR2J3, MDH2, AGRN, B3GNT2, CLUH, RPS27A, NDUFC2, CSRNP1, NTAN1, NREP, RAD51, NMI, PTGES3, MEMO1, GSTP1, GOT2, PRICKLE4, DUSP7, SLC7A7, ERCC1, PLD5, KCNMA1, RRM2, GPC4, TANC2, PBX3, COL18A1, TSPAN3, KRT23, SYNGR2, PCDH17, F5, RAD54L2, SLK, NSA2, PLS3, KDELR3, LSAMP, GALK1, TAGLN, REEP4, MDGA2, CCNB1, ETV4, PLAC9, MOB3A, CTSL, SLC25A11, TUBB6, SH3KBP1, SLC25A22, DYSF, FRMD4A, MYO5B, TCF4, RTKN, CBLB, PLEKHA5, SDF2, ARMC9, MBD5, SFT2D1, TJAP1, THY1, PTPRD, MEIS1, ATP12A, UTP15, TMEM132C, PPFIBP2, CRIP2, C1QBP, GCH1, MECR, HDDC2, GAL, DDX59, HTATIP2, BRI3, NOL10, TMX1, CSTB, CRABP2, COLEC12, EFHD2, TRIM58, MAP7D1, CLDN3, ADAM15, RRP1B, COL6A3, DCTD, TMEM120A, POLR1H, PLEKHF1, ARL4D, KBTBD2, GNS, HACL2, CERK, RCL1, PLEKHA6, ZC3HAV1, CDCA7L, ZFAND2B, SLC16A2, EFNA5, DPYSL2, VCF2, NAALADL2, RAB3B, MIF, NR2F6, HDDC3, ACTC1, CLDN4, CDK16, SVIL, POLR2F, ARL3, DPM3, TFRC, RFX3, AGAP1, GMFB, CSNK1A1, EBNA1BP2, MAT2A, TEK, KIF14, METTL17, ADAMTSL3, PTPRF, NANS, ARL6IP4, SCNM1, RPL38, SLC16A3, ANXA3, SLC35F2, E2F3, HPN, TMSB10, ZHX2, KIF26B, MDP1, PPIF, MRPL52, PDE3A, ACSM3, LRFN5, TNFRSF1B, AGL, YPEL2, ZNF385D, NCAM1, NUBP1, TRPT1, RAB11FIP1, PDZRN4, NUAK2, HOXB2, GCSH, SFXN1, FOSB, ST3GAL2, FLRT3, TMTC3, SLC1A3, SDE2, ZNF618, MAML3, RAB25, CENPW, MAML2, SAMD4A, WDR72, ZNF106, IMMT, LLGL2, MAP3K13, MYO16, ANKHD1, IFT43, COPS5, DDB1, SKA1, CDH13, UBXN2B, TBC1D12, SOD1, FASTKD3, ACTR6, SCRN1, PFAS, IGFBP2, RAF1, KNSTRN, ANXA1, MAP3K1, TLE1, NDUFB10, MAP2K3, SYNPO2L, MYC, KBTBD6, PAFAH1B3, NAA50, ZWINT, BMP2, SMS, FAT3, DOK4, PKM, SORL1, ZNF296, POT1, RPS8, RCC1, FANCG, GM2A, KIF5C, CEBPA, URB2, DLX5, RPL5, CYTH2, SF3B5, CCDC107, MATR3, FZD5, NUP160, SPINT1, TBC1D16, MTHFS, CISD1, TRPC1, SPOPL, S100A16, IRAK2, FPGS, MOB3B, NPFFR2, TRO, HES1, SLC28A3, RPS14, RPL18A, CHCHD10, DNAJC5, APOE, LMO1, RNF138, EWSR1, MNS1, DBR1, ICMT, RAD51B, PBX1, LAMP2, BIN3, SH3BGRL2, NAV2, NDUFA2, HSPA4, LIX1, DDX20, RUSC1, PGAP6, CTU2, BEX1, IGFBP3, MARVELD2, CHST2, NLRP7, CADM1, RBM46, GPS2, GJA5, RNPEP, HS3ST3B1, CCDC86, PRSS8, MED16, DSCC1, RUSC2, USB1, S100A10, RHPN2, LARP4, PTDSS2, UTP14C, FGFRL1, AKT1, SOCS4, HIF1AN, GATC, ARPC4, LGALS3, PCDH7, RBPMS2, EIF2S3, KLHL24, MRPS18C, LDHA, STARD7, EGFL7, HOXB7, CPSF2, C1D, SLC2A6, RPL34, RSPO3, LAS1L, TXNDC17, NEBL, PIM1, LAMB1, TSPAN18, DNAJC1, UPK2, TFB2M, CNN3, IRX3, CLMP, TMEM11, COBL, CD47, RNF168, MICOS10, MALSU1, TMEM258, F2R, RPA3, IFT57, SBSPON, CCT7, RABGGTB, PLBD1, EIF3F, FN1, KIF2C, TMEM147, RANBP1, SLC52A2, ZNF273, TWF1, SLC4A4, TCEAL4, OBSL1, HDAC7, KDM6B, WNT5A, SMAD3, ITIH5, PLA2G12A, FAAH2, YWHAE, LAMA1, IFI16, FSTL1, NR6A1, ZNF595, BIK, PMP22, CCT8, MRPL16, NOP58, RAB40AL, MBD2, NCDN, PTN, L3MBTL4, HNRNPH2, SAT1, SMAP1, NCS1, SLC2A1, FARP1, MTPN, CDR2L, RNASE4, DR1, SLC7A4, PTP4A1, PLEKHA7, KRCC1, NFS1, MT1X, CTNNA3, MTHFD1, ILK, YRDC, MRGPRX1, NOC2L, EYA2, PGF, CACNA2D1, NOM1, ADAM17, PBDC1, ODAM, PSMA7, DENND2B, FAM156B, UTP20, PIP4K2C, SLC35F6, STIM1, MAVS, JAG1, IL27RA, GCA, RABGAP1L, BCAT1, NDUFC1, ANXA4, GPX8, UNC45A, RPS18, EIF3K, RUNX1T1, PAM16, TOPBP1, GPRC5C, GRHL1, MYLK, RHOB, KIRREL3, TMEM107, GYPC, DYNLRB1, RPS24, PSMD7, ERAL1, CLSPN, MKRN3, CISD3, TCOF1, SERPINE2, ADI1, CLDN6, SMARCE1, CPXM1, ZNF528, FZD6, SMYD2, FAM114A1, PPA1, GPC6, CHP1, KLK8, NUSAP1, LARP7, CDC25B, CFDP1, HIGD2A, RPL11, RAB11FIP4, RPL22, PTRHD1, ZNF516, NUS1, EMD, GNG12, SOX4, LBH, CLU, ASTN2, GAMT, DIMT1, MAPKAPK5, PHACTR1, TLR4, SLC7A1, MBNL2, GPX7, STK17B, SNAI1, ASB1, RSPRY1, MAB21L3, PARP8, KCTD1, BBS7, RDH5, TSSC4, ACTB, PSTPIP2, ZNF823, PWWP2B, FKBP10, TMOD1, PTGES, CDKN1A, LRRN1, NFE2L3, PTPRT, PDK3, SSB, QRICH1, CST6, ITPA, BYSL, FUOM, KANK4, PFKP, CDC37, EFEMP1, UBE2T, ABHD5, BTBD9, EIF4A1, NUDT5, BRAT1, PRNP, USF1, TERF2IP, ATF3, EIF3C, DUS1L, AKAP9, GMPS, SMIM1, JUND, HMGA1, SLC47A1, BCKDHA, RIT1, NME2, LMNB2, LTF, NSUN4, SLC39A4, MYL9, ZNF845, FOXP2, NAGPA, SNAPIN, MED12L, CUTA, CHURC1, TRAPPC6A, YDJC, TMEM45A, VWA5A, PCDHAC2, GLRX2, RPL22L1, NTS, BTN2A1, TPMT, KLHL21, NIPAL1, SNRPF, ALDH2, CGNL1, MIIP, MCM4, ARHGAP29, TMEM33, TP53I3, EXO1, ARMC7, TMEM60, GTPBP3, ARMCX3, PLEKHJ1, STAT6, GINS4, TSPAN17, PSMD11, SERPINE1, AFAP1L2, GUF1, BUD13, MRPL41, FUCA1, ASAP1, USP13, EXOSC1, IGFBP4, MRS2, NCK2, MIDEAS, CTSV, PSMC6, MRPS7, MRPL54, GJC1, EEF1E1, POLR3E, NMNAT1, SCAF4, RNF213, BLTP2, DSP, CCNE1, LIG4, MLX, CASK, ALDH4A1, AURKB, ZNF534, ITM2A, LOXL2, PAMR1, PKP2, EARS2, INF2, FSCN1, IVD, TNFAIP1, RPL37, KCNK1, FABP3, FANCB, GOLM1, PTPRZ1, CHMP1B, RANGAP1, NDUFB11, RBM47, NDUFV2, TUBA1C, ENDOD1, RCN3, CRIP1, MRPS2, NRSN2, SRP54, CHSY1, ST6GALNAC3, WEE1, RPL7, HYLS1, DDX21, AHSA1, NCK1, NDUFA7, TMEM216, LSM6, GCM1, SLC35C1, YES1, PRMT6, AGA, TIMM23, SNX11, MON1B, IFRD2, PSMD2, RBP1, NPR3, TMEM168, SLC1A5, NR2F2
Column: mmc5.xlsx-Table_S4_Markers_TE_AME-E_AME-L-Table_S4
Caption: differentially expressed between any of these cell populations revealed seven major clusters (Figure 4A; **Data S4**)  Data S4. Markers of trophectoderm, early and late amnion in primate embryos, related to Figure 4

Genes (36): HSPB8, VTCN1, AGL, DENND4C, DPPA3, AQP3, NANOG, HAND1, KCNMA1, SOX1, GAPDH, PRKD1, TFAP2C, RGS2, ID2, SAMHD1, S100P, DPF3, SALL4, GABRP, TRAF3, PGF, ZFP64, CDX2, POU5F1, CLUH, PAX6, IGFBP3, TFAP2A, GATA3, NRP1, TFCP2L1, TIMP3, GATA2, SDC1, CD55
Column: mmc5.xlsx-Table_S4_List_of_primers-Table_S4

Paper: PMC9627701 (part 2 of 2)
